Paper: PMC7732332
Gene lists read by software from the paper's tables and supplementary files (Rummagene). Names were converted to human gene symbols, whatever the organism studied; row order is not kept.

Column: aging-12-103912-s003..xlsx-Sheet1-Unnamed_7
Caption: Totally, 17 compounds were collected, including **2**
Genes (270): XDH SMARCA4 TNFSF11 MAPK3 MBNL1 IL2 RELA NR1I2 ESRRA EIF4H VIPR1 ABCC2 YAP1 RAB9A CBX1 TP53 ESR1 HSD11B1 HTR1B MITF PRKCA CA2 CHRM3 ERBB2 CYP2E1 ALOX5 NR1I3 ADRB3 LCK CCR2 TDP1 CASP7 APP KAT2A AGTR2 EGFR SAE1 ADORA2A GAA PPARA DRD1 KPNB1 CXCR2 PDE5A GAPDH STAT1 RGS4 SLCO1B3 ADRA2B HTT HRH1 SMAD2 CYP2A6 UGT1A8 HSPA5 ALDH2 SNUPN PDE4B SLC6A3 POLK HTR7 INSR MC5R BACE1 RXRA TACR2 BAZ2B GLA THRB NR3C1 ELANE MAPK14 DRD2 CYP1A2 AHR GBA1 ESR2 VDR SIX1 KDM4A CYSLTR1 USP2 LTA4H USP1 MAPT LMNA HTR6 MC3R HTR1A RECQL DRD3 BDKRB2 PTPN1 CHRM4 ALDH1A1 TXNRD1 EYA2 NFKB2 GLS MC4R UBA2 CYP2C9 GUSB PPARD CCR4 CYP2C19 SLC5A1 ABCC3 BRCA1 CHRM5 ATAD5 SLC6A4 NR5A1 ABCC1 GMNN STAT3 MMP2 CA7 CA9 CA4 CHRM2 SIGMAR1 POLI GLI3 AVPR1A CYP1A1 NPY2R ADRA1A GLRA3 NEU2 PPP3CA HMGCR GNAI1 UGT1A3 NR0B1 KMT2A UBE2I PTGS1 MCL1 CYP19A1 QPCT BLM SMPD1 PLG SMN2 CCKAR GLRA2 RGS12 PLAU ERAP1 OPRK1 SMAD3 CALCR ADRA1B POLB MMP1 ACHE ADRB2 NPY1R TPMT NFE2L2 CASP1 TBXAS1 NPC1 NOS2 AR CHRM1 HTR2B SLC5A2 GNAS POLH GNAO1 GSTO1 PPARG IMPA1 GFER KLK7 CASP3 PGR PABPC1 PKM HPGD ALPP RARA RGS19 HDAC9 TRPV1 MAPK1 FYN NFKB1 NOS1 UGT2B15 ABCG2 HMGB1 CTSG MAPK12 ADRA1D CYP3A4 ADORA1 OPRD1 FLT1 HYAL1 MEN1 RGS7 SRC OPRM1 SLC6A2 IL1B ABCC4 CYP2D6 ADRB1 RORC CA12 PLA2G7 MAOA PTAFR RACGAP1 AKT1 ADRA2A PTGS2 MAOB CTDSP1 EDNRA PLAUR SORD PTPRC UGT1A10 UGT1A4 JUN AKR1B1 CRHBP APEX1 FEN1 CXCR1 RAN CRHR2 SLCO2B1 HSD17B10 PSIP1 UGT2A1 TACR1 ADORA3 LYZ TYR KCNH2 UGT1A1 ADRA2C CCR5 HTR2C CNR1 MMP9 TTR EHMT2 CA1 SLCO1B1 HRH2 CRYZ SRD5A1 NR1H4 SLCO1A2 GLRB MAPK13 MAPK11 MPO TRPA1 STAT5B HTR2A GLRA1 DRD4 HSD11B2
